Gene lists read by software from the paper's tables and supplementary files (Rummagene). Names were converted to human gene symbols, whatever the organism studied; row order is not kept.

Genes (9): MRC1, CCL5, IL10, GCLM, CAT, CCL3, CCL1, GCLC, IL6
Column: research.0846.f1.docx-1-Primer

Paper: PMC12376290
